Paper: PMC8636714
Source: Rummagene, which extracts columns of genes from supplementary tables. Genes are given as human symbols even where the study used another organism, and not in the table's order.

Column: fpls-12-747940.nxml--Name; fpls-12-747940.nxml--Marker; Table_4.XLSX-Supplementary_Table_4-Supplementary_Table_4_The_fingerprint_information_of_206-bottle_gourd_germplasm_collections_as_determined_using_the_22_core_SNP_markers; Table_2.XLSX-Supplementary_Table_2-Supplementary_Table_2_Genetic_diversity_indices_of_the_22_core_SNP_markers_based_on_206_bottle_gourd_germplasm_collections
Caption: For all core SNP markers, the missing values comprised ≤0.06 of the data points (**Table 2**)  Genetic diversity indices for the 22 core SNP markers based on the multiparent advanced generation inter-cross (MAGIC) populationC1C2C3C4C5C6C7C8C9C10C11C12C13C14C15C16C17C18C19C20C21C22
Genes (12): BBS9 C12orf57 C2 C3 C4A C5 C6 C7 C9 PLAC8 SUPT20H TBL1XR1
